Gene lists read by software from the paper's tables and supplementary files (Rummagene). Names were converted to human gene symbols, whatever the organism studied; row order is not kept.

Genes (8): APOE, CHI3L1, CRP, HMOX1, IL6, MFN2, NEFL, UBB
Column: v1.xml-Table_2-head

Paper: PMC12103266
